Paper: PMC10046059
Source: Rummagene, which extracts columns of genes from supplementary tables. Genes are given as human symbols even where the study used another organism, and not in the table's order.

Column: biomedicines-11-00906.nxml--Unnamed_0
Caption: 193.4 (SEM: 19.87) compared to MS patients [mean: 150.9 (SEM: 10.48); p = 0.0043] (**Table 4**)  Concentration levels of pro- and anti-inflammatory mediators in patients and HCsPro- or Anti-Inflammatory MoleculesE-selectinP-selectinGM-CSFICAM-1IFN-alphaIFN-gammaIL-1alphaIL-1betaIL-4IL-6IL-8IL-10IL-12p70IL-13IL-17aCXCL10CCL2CCL3CCL4TNF-a
Genes (13): IL13, TNF, IL6, CXCL10, CCL3, IL10, IFNG, IL4, SELP, CCL2, SELE, ICAM1, CCL4
